Gene lists read by software from the paper's tables and supplementary files (Rummagene). Names were converted to human gene symbols, whatever the organism studied; row order is not kept.

Genes (96): HGD, ZFP36L2, CARD6, RAB43, TOX2, ARMC3, ACVR1B, ENTPD7, NLRP12, PTCRA, ITGB5, ETS2, LY9, SYCP2, ELK4, ABLIM3, SLC2A14, FAM151B, GAS6, CCDC71L, GCNT4, FMNL3, TIMP1, TRIQK, OPRL1, LILRA6, PLD1, RAB27B, CBLB, PCED1B, FCER1A, TIGIT, STAT4, SLAMF1, EGFL7, CD59, MXD3, GCA, KCNA3, PROS1, PLOD2, PRDM11, PECR, MCOLN2, PBX1, CATIP, TSEN34, ANKRD36C, DLG3, PDGFC, GBP5, GZMH, NR1I3, SLC8A3, CR1L, PTGDR, KLRD1, ABCD2, AQP10, ENPP5, SLFN14, VN1R1, SH2D1A, FKBP1B, NAP1L2, EPHX2, GNG11, LY96, SLAMF6, CDS1, GNG5, MYL9, CMTM1, NDFIP2, PRKCH, ADAMTS10, CD2, SCART1, CD55, ZNF827, CYBA, OSBPL10, RNF144A, OAT, CPNE5, OSCAR, GNAZ, THBS1, CD74, LBH, CAMK2D, CCR7, TUBB1, TBKBP1, SFXN5, TRAF5
Column: Data_Sheet_1.docx-0-Gene_Symbol
Caption: negatively correlated with ASIA scores, and was significantly lowly expressed in the ASIA-high group (**Supplementary Figures 3A,B**)  Differential expression and correlation analysis of CCR7. (A) Scatter plot of correlation analysis between CCR7 and ASIA classification. R denotes the correlation coefficient, and P denotes the p-value. Despite the fact that P < 0.05 is considered significantly correlated, P = 0.053 is considered statistical error interference. Therefore, CCR7 and ASIA scores were still considered significantly correlated. (B) Differential expression of CCR7 in the ASIA-high and ASIA-low groups. The number above the box indicates the p-value  Click here for additional data file

Genes (98): DPM3, GK3, PNPLA1, PPP2R2B, HEMGN, F13A1, DNAJC6, DTL, NOXRED1, CD82, TNFRSF25, CXCR5, KIF21A, TP53I11, S1PR4, FPR2, BATF, NFE2, PHLDB2, NT5M, CAMK4, ZXDB, GOLGA7B, CDKN3, MAFG, PDLIM1, KLRF1, CNR2, PRKAR2B, DYNLT1, FCRL3, DEFA3, STK3, CD8A, SMTNL1, RPGRIP1, EPB42, PRKG1, MKNK1, B4GALT5, KREMEN1, CDKN1A, LMTK1, TFPI, MAD2L2, NR1D2, C11orf42, GCSAM, OBSCN, SRPK1, PDZK1IP1, RGS6, NCF4, HSPA1A, AAK1, EXT1, ABCC3, F5, BASP1, NCALD, GBGT1, CCDC126, CTTN, KLRC3, ANKS6, RFTN1, TRIM9, NCKAP1, ZMAT5, CALD1, CNTNAP3, B3GNT8, ANKH, TC2N, ASAP2, PF4V1, MAP3K7CL, TNFRSF12A, GAS7, C3AR1, B9D2, KBTBD7, RPL3, BAD, XRCC4, ITGB3, DNAH6, WASF3, ALOX5AP, LTB4R, RNF43, DOCK10, PAQR4, PCSK6, SLFN12L, SMARCD3, DNM3, LY6G6F
Column: Data_Sheet_1.docx-0-Gene_Symbol_1

Genes (94): SPHK1, DPY19L3, SERPINB1, SMOX, TBC1D4, GPR160, KLRB1, SMAD3, PPP1R3D, INPP4B, EFNA1, SBK1, CBX5, ABCB1, SAMD12, SLC16A3, HSPA2, ST14, OTUB2, COL24A1, FGGY, GRINA, TXN, PRTFDC1, TRIB2, TREML1, FBXO32, KY, MAGIX, TBC1D8, SLC11A1, PARD3, LYL1, DOCK9, ARID5A, GNA15, RNF125, VNN2, GRAMD1C, TMTC1, PLA2G4C, MILR1, EGF, DNASE1L1, TNFSF4, PLCG1, BCL2L1, CEACAM1, MED12L, CD5, PLP2, ANKRD34B, GZMB, POLE2, CD160, MAF, LCN2, NCAPG, EPHB1, KLHL3, KIF15, TWF2, TRAPPC3L, WDR13, GRAMD1A, TSPAN9, CTSD, CDC34, P2RY1, SGMS2, FSTL3, CACNA1I, FSIP2, SIDT1, KIF3C, ITPKC, FLOT2, SPARC, PKHD1L1, LMNA, CMTM5, SLC41A1, PIM3, BNC2, JMY, PPBP, FMN1, COL4A3, NLRC3, CLEC4E, ARHGAP6, ZNF860, TMCC2, PRR5L
Column: Data_Sheet_1.docx-0-Gene_Symbol_2

Genes (93): ST6GAL1, SBNO2, CD247, COLGALT2, TTC8, TNIK, NSG1, ALAS2, PDGFA, SORT1, RIC3, ZNF775, CARD11, AP3S2, CNTNAP3B, P2RY12, TUBA8, LIMS2, MCTP2, BCL11A, ESAM, TRAF1, MGLL, HSPA1B, CX3CR1, RNF175, CEP78, MPRIP, CHPT1, CHGA, DOK4, TNFSF13, MS4A1, VEPH1, RAP1GAP, MEIS1, PTPRK, PLCH1, MYBPC3, KLRG1, FHIP1B, CD6, DENND2C, CD14, S1PR5, PF4, SKA3, NRGN, FAM20C, GZMK, EXOC6, LOC728743, AURKAIP1, KLRC2, CLEC2D, CEACAM6, HMGB2, SLC22A15, DOK3, ANK3, VIL1, DLGAP5, MYO7B, MYO7A, GBA1, RANBP17, ITGA2B, TMEM91, PYCARD, CCDC175, THEMIS, CDKN2D, NAPRT, LSMEM1, NOG, MMRN1, TMEM260, LRP3, MDN1, SIGLEC8, PGS1, SDC4, ARHGAP24, TSPAN33, ANO10, JAM3, GALNT3, ITGA1, RHOBTB1, BEND2, CTDSPL, LRBA, CA1
Column: Data_Sheet_1.docx-0-Gene_Symbol_3

Genes (94): JOSD2, ATP8B2, MMD, MSRB1, GPAT3, CCNB1, DPP4, FLVCR2, LAPTM4B, PPP1R16B, DEPDC1B, CEBPB, MYCT1, HRH2, PRR12, SLC9D1, HEG1, NEDD4, AGTRAP, AFF2, CLDN5, ZNF467, LTBP1, ERLIN1, PDE3A, VPS9D1, PTPN4, IL11RA, AMOT, CACNB4, SLC38A1, TMEM150B, MTX1, TNNI2, AHNAK, HSD3B7, MYLK, CABP5, COL19A1, TLR8, SH2D2A, CD63, DRAM1, CLU, TMEM40, CARNS1, PTGS2, ABHD12B, CLTCL1, RFX2, STOM, CD3G, PPP2R3B, SRGAP3, AUTS2, ANKRD36, UBASH3A, LINGO3, MANSC1, GP9, MORC1, NCR1, IER3, ENKUR, OPTN, DGAT2, AGFG1, RGS9, SH3BGRL2, NQO2, ACVR1C, TPD52, CCDC88C, TMEM144, FPR1, SLC5A9, FSTL1, UPB1, MBOAT2, GATA1, NT5DC2, PRKACB, SELENBP1, TUBB4B, RASA4, SYTL2, TDRP, ARL10, PRUNE2, CXCL5, GYPA, FBN2, NDUFB3, GAS2L1
Column: Data_Sheet_1.docx-0-Gene_Symbol_4

Genes (13): SLAMF6, KLRC2, GZMK, CD160, KLRB1, GZMH, CD5, TIGIT, SLAMF1, NCR1, CCR7, CD2, CD8A
Column: Table_1.XLSX-Sheet1-Cluster1
Caption: specifically in the SCI population based on cutoffs of |log fold change| ≥ 1.5 (**Supplementary Table 1**)  Click here for additional data file

Genes (9): DLGAP5, POLE2, SKA3, CCNB1, DEPDC1B, DTL, KIF15, CDKN3, NCAPG
Column: Table_1.XLSX-Sheet1-Cluster2
Caption: specifically in the SCI population based on cutoffs of |log fold change| ≥ 1.5 (**Supplementary Table 1**)  Click here for additional data file

Genes (22): MAF, GNAZ, COL4A3, ITGB5, GNG11, COLGALT2, GNA15, THBS1, PLOD2, GNG5, STAT4, KLRG1, CX3CR1, CALD1, COL19A1, COL24A1, P2RY12, CXCR5, PF4, MYL9, MYLK, S1PR4
Column: Table_1.XLSX-Sheet1-Cluster3
Caption: specifically in the SCI population based on cutoffs of |log fold change| ≥ 1.5 (**Supplementary Table 1**)  Click here for additional data file

Genes (6): GZMB, KLRD1, LY9, SH2D1A, ITGA1, CD247
Column: Table_1.XLSX-Sheet1-Cluster4
Caption: specifically in the SCI population based on cutoffs of |log fold change| ≥ 1.5 (**Supplementary Table 1**)  Click here for additional data file

Genes (5): CD59, ANK3, CD55, CD63, MCOLN2
Column: Table_1.XLSX-Sheet1-Cluster5
Caption: specifically in the SCI population based on cutoffs of |log fold change| ≥ 1.5 (**Supplementary Table 1**)  Click here for additional data file

Genes (7): SMTNL1, NCKAP1, PDLIM1, ADAMTS10, LTBP1, FBN2, SDC4
Column: Table_1.XLSX-Sheet1-Cluster14
Caption: specifically in the SCI population based on cutoffs of |log fold change| ≥ 1.5 (**Supplementary Table 1**)  Click here for additional data file

Genes (10): EPB42, CA1, HSPA2, TUBB1, SMAD3, TXN, SELENBP1, GATA1, CEBPB, HSPA1B
Column: Table_1.XLSX-Sheet1-Cluster15
Caption: specifically in the SCI population based on cutoffs of |log fold change| ≥ 1.5 (**Supplementary Table 1**)  Click here for additional data file

Paper: PMC9615471
